Paper: PMC10013202 (part 3 of 3)
Source: Rummagene, which extracts columns of genes from supplementary tables. Genes are given as human symbols even where the study used another organism, and not in the table's order.

Column: crc-22-0397-s02.xlsx-Hypomethylated_DDCSvCS_IDHmut-Unnamed_16
Caption: with pathways in G2–M checkpoint, E2F and MYC targets, and inflammatory/cytokine responses (Fig. 7B; **Supplementary Table S1**)  Gene set enrichment analysis  Click here for additional data file
Genes (10): ALDH9A1 AP2B1 COL1A1 CPOX CTSZ DCN GSR NANP PLK4 TRAFD1

Column: crc-22-0397-s02.xlsx-Hypomethylated_DDCSvCS_IDHmut-Unnamed_17
Caption: with pathways in G2–M checkpoint, E2F and MYC targets, and inflammatory/cytokine responses (Fig. 7B; **Supplementary Table S1**)  Gene set enrichment analysis  Click here for additional data file
Genes (10): AHCY AP1G1 COL1A2 DCN DDIT3 FDXR JUNB NEK7 RNF19B SRSF10

Column: crc-22-0397-s02.xlsx-Hypomethylated_DDCSvCS_IDHmut-Unnamed_18
Caption: with pathways in G2–M checkpoint, E2F and MYC targets, and inflammatory/cytokine responses (Fig. 7B; **Supplementary Table S1**)  Gene set enrichment analysis  Click here for additional data file
Genes (10): ABCA1 ABCD2 AGL AHR COL5A2 CTNS CTSD DBF4 DTNA LSP1

Column: crc-22-0397-s02.xlsx-Hypomethylated_DDCSvCS_IDHmut-Unnamed_19
Caption: with pathways in G2–M checkpoint, E2F and MYC targets, and inflammatory/cytokine responses (Fig. 7B; **Supplementary Table S1**)  Gene set enrichment analysis  Click here for additional data file
Genes (9): CBX1 CTSE DGKA DUSP1 EGFR MBP MLYCD NEK7 SPRED2

Column: crc-22-0397-s02.xlsx-Hypomethylated_DDCSvCS_IDHmut-Unnamed_20
Caption: with pathways in G2–M checkpoint, E2F and MYC targets, and inflammatory/cytokine responses (Fig. 7B; **Supplementary Table S1**)  Gene set enrichment analysis  Click here for additional data file
Genes (10): ABCA4 ABCC1 COG2 DAB2 DDIT3 E2F2 EDN2 EMP1 ENO1 KIF2C

Column: crc-22-0397-s02.xlsx-Hypomethylated_DDCSvCS_IDHmut-Unnamed_21
Caption: with pathways in G2–M checkpoint, E2F and MYC targets, and inflammatory/cytokine responses (Fig. 7B; **Supplementary Table S1**)  Gene set enrichment analysis  Click here for additional data file
Genes (10): ABAT DLG1 EFNA1 EPB41 ETV4 EXT1 GC MSRA SEC31A TENT4A

Column: crc-22-0397-s02.xlsx-Hypomethylated_DDCSvCS_IDHmut-Unnamed_22
Caption: with pathways in G2–M checkpoint, E2F and MYC targets, and inflammatory/cytokine responses (Fig. 7B; **Supplementary Table S1**)  Gene set enrichment analysis  Click here for additional data file
Genes (10): ALCAM ALDH9A1 DOP1A DUSP1 EGFR EPB42 GNMT HBEGF NDUFS2 UBE2C

Column: crc-22-0397-s02.xlsx-Hypomethylated_DDCSvCS_IDHmut-Unnamed_23
Caption: with pathways in G2–M checkpoint, E2F and MYC targets, and inflammatory/cytokine responses (Fig. 7B; **Supplementary Table S1**)  Gene set enrichment analysis  Click here for additional data file
Genes (10): ALDOA ATOX1 ENO1 EPHA2 EPOR ERBB2 F2RL2 IDH2 KATNA1 KIF1B

Column: crc-22-0397-s02.xlsx-Hypomethylated_DDCSvCS_IDHmut-Unnamed_24
Caption: with pathways in G2–M checkpoint, E2F and MYC targets, and inflammatory/cytokine responses (Fig. 7B; **Supplementary Table S1**)  Gene set enrichment analysis  Click here for additional data file
Genes (10): COG2 ETS1 F3 FADS1 FAH FDXR FOXN3 MARCHF8 PRDX1 SGMS1

Column: crc-22-0397-s02.xlsx-Hypomethylated_DDCSvCS_IDHmut-Unnamed_25
Caption: with pathways in G2–M checkpoint, E2F and MYC targets, and inflammatory/cytokine responses (Fig. 7B; **Supplementary Table S1**)  Gene set enrichment analysis  Click here for additional data file
Genes (10): ARFGAP3 E2F1 EEF1AKMT1 EFEMP1 ELL2 EXT1 FKBP4 GLRX2 NR3C2 ZNF365

Column: crc-22-0397-s02.xlsx-Hypomethylated_DDCSvCS_IDHmut-Unnamed_26
Caption: with pathways in G2–M checkpoint, E2F and MYC targets, and inflammatory/cytokine responses (Fig. 7B; **Supplementary Table S1**)  Gene set enrichment analysis  Click here for additional data file
Genes (10): DAAM1 E2F2 F3 FHL2 FOXO3 GNAS NPC1 PAXIP1 PFKP SWAP70

Column: crc-22-0397-s02.xlsx-Hypomethylated_DDCSvCS_IDHmut-Unnamed_27
Caption: with pathways in G2–M checkpoint, E2F and MYC targets, and inflammatory/cytokine responses (Fig. 7B; **Supplementary Table S1**)  Gene set enrichment analysis  Click here for additional data file
Genes (10): ALDOA CYFIP1 E2F4 FOXO3 GOLGA4 PRNP SLC35D1 SLC67A1 WDR37 ZNF292

Column: crc-22-0397-s02.xlsx-Hypomethylated_DDCSvCS_IDHmut-Unnamed_28
Caption: with pathways in G2–M checkpoint, E2F and MYC targets, and inflammatory/cytokine responses (Fig. 7B; **Supplementary Table S1**)  Gene set enrichment analysis  Click here for additional data file
Genes (10): EFNA5 GABARAPL1 IGF2R KIF13B PNPLA8 SLC37A4 SOD1 SYNE1 TNRC6B ZNF292

Column: crc-22-0397-s02.xlsx-Hypomethylated_DDCSvCS_IDHmut-Unnamed_29
Caption: with pathways in G2–M checkpoint, E2F and MYC targets, and inflammatory/cytokine responses (Fig. 7B; **Supplementary Table S1**)  Gene set enrichment analysis  Click here for additional data file
Genes (10): ARF1 EGF FOXO3 FYN HSD17B11 MAFF NNT PGLS RRP8 SOD2

Column: crc-22-0397-s02.xlsx-Hypomethylated_DDCSvCS_IDHmut-Unnamed_30
Caption: with pathways in G2–M checkpoint, E2F and MYC targets, and inflammatory/cytokine responses (Fig. 7B; **Supplementary Table S1**)  Gene set enrichment analysis  Click here for additional data file
Genes (10): ATP1A1 EZH2 GALE JMJD6 LRIG1 NIPBL OSBP2 PHLDA3 PIPOX TXNRD1

Column: crc-22-0397-s02.xlsx-Hypomethylated_DDCSvCS_IDHmut-Unnamed_31
Caption: with pathways in G2–M checkpoint, E2F and MYC targets, and inflammatory/cytokine responses (Fig. 7B; **Supplementary Table S1**)  Gene set enrichment analysis  Click here for additional data file
Genes (9): ACSL5 FBXO7 GALK1 GJA1 PAM PDLIM1 PDS5B PPP1R15A TNFRSF21

Column: crc-22-0397-s02.xlsx-Hypomethylated_DDCSvCS_IDHmut-Unnamed_32
Caption: with pathways in G2–M checkpoint, E2F and MYC targets, and inflammatory/cytokine responses (Fig. 7B; **Supplementary Table S1**)  Gene set enrichment analysis  Click here for additional data file
Genes (9): ATP6V1H DMAC2L GALK2 HYCC2 MAFF PEX1 PGLS PLXNB2 POLA2

Column: crc-22-0397-s02.xlsx-Hypomethylated_DDCSvCS_IDHmut-Unnamed_33
Caption: with pathways in G2–M checkpoint, E2F and MYC targets, and inflammatory/cytokine responses (Fig. 7B; **Supplementary Table S1**)  Gene set enrichment analysis  Click here for additional data file
Genes (9): AMD1 ATP6V1B1 FUCA1 GLCE GPX4 GRK5 PEX6 RNF19A SLC37A4

Column: crc-22-0397-s02.xlsx-Hypomethylated_DDCSvCS_IDHmut-Unnamed_34
Caption: with pathways in G2–M checkpoint, E2F and MYC targets, and inflammatory/cytokine responses (Fig. 7B; **Supplementary Table S1**)  Gene set enrichment analysis  Click here for additional data file
Genes (9): B3GAT3 DCPS FBXO9 NOCT PEX13 RAB2A RCHY1 SCHIP1 UBE2S

Column: crc-22-0397-s02.xlsx-Hypomethylated_DDCSvCS_IDHmut-Unnamed_35
Caption: with pathways in G2–M checkpoint, E2F and MYC targets, and inflammatory/cytokine responses (Fig. 7B; **Supplementary Table S1**)  Gene set enrichment analysis  Click here for additional data file
Genes (9): ANXA2 EIF2AK1 GALK1 GAPDHS HIPK2 PFKM PITPNC1 RACGAP1 SH3GL2

Column: crc-22-0397-s02.xlsx-Hypomethylated_DDCSvCS_IDHmut-Unnamed_36
Caption: with pathways in G2–M checkpoint, E2F and MYC targets, and inflammatory/cytokine responses (Fig. 7B; **Supplementary Table S1**)  Gene set enrichment analysis  Click here for additional data file
Genes (9): APBB2 BNIP3 GAPDH GCLC GFPT1 GSPT1 ICOS NUPR1 RETSAT

Column: crc-22-0397-s02.xlsx-Hypomethylated_DDCSvCS_IDHmut-Unnamed_37
Caption: with pathways in G2–M checkpoint, E2F and MYC targets, and inflammatory/cytokine responses (Fig. 7B; **Supplementary Table S1**)  Gene set enrichment analysis  Click here for additional data file
Genes (9): CYFIP2 GCLC HTRA2 IGF1R PEX26 SLC29A2 SOD1 TIPARP TNPO2

Column: crc-22-0397-s02.xlsx-Hypomethylated_DDCSvCS_IDHmut-Unnamed_38
Caption: with pathways in G2–M checkpoint, E2F and MYC targets, and inflammatory/cytokine responses (Fig. 7B; **Supplementary Table S1**)  Gene set enrichment analysis  Click here for additional data file
Genes (9): ANK1 DST GLRX H2AX IGF1R INSIG1 MKNK2 PECR TES

Column: crc-22-0397-s02.xlsx-Hypomethylated_DDCSvCS_IDHmut-Unnamed_39
Caption: with pathways in G2–M checkpoint, E2F and MYC targets, and inflammatory/cytokine responses (Fig. 7B; **Supplementary Table S1**)  Gene set enrichment analysis  Click here for additional data file
Genes (9): GAPDHS GPC1 GYPC HMGA1 IGF2R ITGB3 OSGIN1 PXMP2 TSPAN8

Column: crc-22-0397-s02.xlsx-Hypomethylated_DDCSvCS_IDHmut-Unnamed_40
Caption: with pathways in G2–M checkpoint, E2F and MYC targets, and inflammatory/cytokine responses (Fig. 7B; **Supplementary Table S1**)  Gene set enrichment analysis  Click here for additional data file
Genes (9): AMPD3 GUSB H1-2 HAGH HNRNPD IL2RA KCNMA1 RBP1 STAM

Column: crc-22-0397-s02.xlsx-Hypomethylated_DDCSvCS_IDHmut-Unnamed_41
Caption: with pathways in G2–M checkpoint, E2F and MYC targets, and inflammatory/cytokine responses (Fig. 7B; **Supplementary Table S1**)  Gene set enrichment analysis  Click here for additional data file
Genes (9): ANP32E BIRC5 GLRX GMPPA HDGF IL4R KIT RXRA TAX1BP3

Column: crc-22-0397-s02.xlsx-Hypomethylated_DDCSvCS_IDHmut-Unnamed_42
Caption: with pathways in G2–M checkpoint, E2F and MYC targets, and inflammatory/cytokine responses (Fig. 7B; **Supplementary Table S1**)  Gene set enrichment analysis  Click here for additional data file
Genes (9): APAF1 AQP3 ATXN1 ERO1A GPC1 HUS1 IL10 LAMC1 STX7

Column: crc-22-0397-s02.xlsx-Hypomethylated_DDCSvCS_IDHmut-Unnamed_43
Caption: with pathways in G2–M checkpoint, E2F and MYC targets, and inflammatory/cytokine responses (Fig. 7B; **Supplementary Table S1**)  Gene set enrichment analysis  Click here for additional data file
Genes (9): AP3B1 BCAM ERO1A HDLBP HRAS INCENP LTBP1 SCP2 TNFRSF9

Column: crc-22-0397-s02.xlsx-Hypomethylated_DDCSvCS_IDHmut-Unnamed_44
Caption: with pathways in G2–M checkpoint, E2F and MYC targets, and inflammatory/cytokine responses (Fig. 7B; **Supplementary Table S1**)  Gene set enrichment analysis  Click here for additional data file
Genes (9): ANXA2 BMP6 HSPA5 IL1A ITGA6 KPNA2 MARK3 SMAD3 VAMP4

Column: crc-22-0397-s02.xlsx-Hypomethylated_DDCSvCS_IDHmut-Unnamed_45
Caption: with pathways in G2–M checkpoint, E2F and MYC targets, and inflammatory/cytokine responses (Fig. 7B; **Supplementary Table S1**)  Gene set enrichment analysis  Click here for additional data file
Genes (9): ASNS HDLBP IDUA IRF4 JAG2 KMT5A SMAD7 SOD1 STX16

Column: crc-22-0397-s02.xlsx-Hypomethylated_DDCSvCS_IDHmut-Unnamed_46
Caption: with pathways in G2–M checkpoint, E2F and MYC targets, and inflammatory/cytokine responses (Fig. 7B; **Supplementary Table S1**)  Gene set enrichment analysis  Click here for additional data file
Genes (9): HEXA IGFBP3 ITGAE JUN MET SLC11A2 SNAP23 STMN1 TTR

Column: crc-22-0397-s02.xlsx-Hypomethylated_DDCSvCS_IDHmut-Unnamed_47
Caption: with pathways in G2–M checkpoint, E2F and MYC targets, and inflammatory/cytokine responses (Fig. 7B; **Supplementary Table S1**)  Gene set enrichment analysis  Click here for additional data file
Genes (9): AGRN CD82 HEBP1 HK1 HSD3B7 LBR LTB MGMT ZW10

Column: crc-22-0397-s02.xlsx-Hypomethylated_DDCSvCS_IDHmut-Unnamed_48
Caption: with pathways in G2–M checkpoint, E2F and MYC targets, and inflammatory/cytokine responses (Fig. 7B; **Supplementary Table S1**)  Gene set enrichment analysis  Click here for additional data file
Genes (9): BCAR3 COPB2 HSPA5 KIF2A KRT17 MARCKS MMP16 MXD1 PC

Column: crc-22-0397-s02.xlsx-Hypomethylated_DDCSvCS_IDHmut-Unnamed_49
Caption: with pathways in G2–M checkpoint, E2F and MYC targets, and inflammatory/cytokine responses (Fig. 7B; **Supplementary Table S1**)  Gene set enrichment analysis  Click here for additional data file
Genes (9): ABCC1 ADIPOR1 BBOX1 MAP6 NDST1 SCAMP1 SMAD3 STMN1 VWA5A

Column: crc-22-0397-s02.xlsx-Hypomethylated_DDCSvCS_IDHmut-Unnamed_50
Caption: with pathways in G2–M checkpoint, E2F and MYC targets, and inflammatory/cytokine responses (Fig. 7B; **Supplementary Table S1**)  Gene set enrichment analysis  Click here for additional data file
Genes (9): GADD45B GLRX5 IGFBP1 IRAG2 LDHA MCM2 NFIB SEC22B SOAT2

Column: crc-22-0397-s02.xlsx-Hypomethylated_DDCSvCS_IDHmut-Unnamed_51
Caption: with pathways in G2–M checkpoint, E2F and MYC targets, and inflammatory/cytokine responses (Fig. 7B; **Supplementary Table S1**)  Gene set enrichment analysis  Click here for additional data file
Genes (9): CHST6 GOSR2 IGFBP3 MARCHF2 MCM5 MXD1 MYO1C NFKB1 PEX11A

Column: crc-22-0397-s02.xlsx-Hypomethylated_DDCSvCS_IDHmut-Unnamed_52
Caption: with pathways in G2–M checkpoint, E2F and MYC targets, and inflammatory/cytokine responses (Fig. 7B; **Supplementary Table S1**)  Gene set enrichment analysis  Click here for additional data file
Genes (9): CD63 KLF3 MDH1 MDM2 MEIS1 MYO1E NOTCH2 PEX16 RBPJ

Column: crc-22-0397-s02.xlsx-Hypomethylated_DDCSvCS_IDHmut-Unnamed_53
Caption: with pathways in G2–M checkpoint, E2F and MYC targets, and inflammatory/cytokine responses (Fig. 7B; **Supplementary Table S1**)  Gene set enrichment analysis  Click here for additional data file
Genes (9): AHSP ATP2B4 CYP7B1 JUN ME1 MEIS2 NFIL3 NOTCH1 SCRN1

Column: crc-22-0397-s02.xlsx-Hypomethylated_DDCSvCS_IDHmut-Unnamed_54
Caption: with pathways in G2–M checkpoint, E2F and MYC targets, and inflammatory/cytokine responses (Fig. 7B; **Supplementary Table S1**)  Gene set enrichment analysis  Click here for additional data file
Genes (8): ATP6V0A1 LDHA ME2 MKI67 PNP SLC23A2 SLC67A1 WRAP73

Column: crc-22-0397-s02.xlsx-Hypomethylated_DDCSvCS_IDHmut-Unnamed_55
Caption: with pathways in G2–M checkpoint, E2F and MYC targets, and inflammatory/cytokine responses (Fig. 7B; **Supplementary Table S1**)  Gene set enrichment analysis  Click here for additional data file
Genes (8): LOX MET MT2A ODC1 PEX14 RPS27L SLC23A1 TENT5C

Column: crc-22-0397-s02.xlsx-Hypomethylated_DDCSvCS_IDHmut-Unnamed_56
Caption: with pathways in G2–M checkpoint, E2F and MYC targets, and inflammatory/cytokine responses (Fig. 7B; **Supplementary Table S1**)  Gene set enrichment analysis  Click here for additional data file
Genes (6): DCXR FBXO34 MAP3K1 NUCLEOLIN P4HA1 PIK3CD

Column: crc-22-0397-s02.xlsx-Hypomethylated_DDCSvCS_IDHmut-Unnamed_57
Caption: with pathways in G2–M checkpoint, E2F and MYC targets, and inflammatory/cytokine responses (Fig. 7B; **Supplementary Table S1**)  Gene set enrichment analysis  Click here for additional data file
Genes (7): FURIN IER5 MOCOS MT2A NOTCH2 PAM PLCB4

Column: crc-22-0397-s02.xlsx-Hypomethylated_DDCSvCS_IDHmut-Unnamed_58
Caption: with pathways in G2–M checkpoint, E2F and MYC targets, and inflammatory/cytokine responses (Fig. 7B; **Supplementary Table S1**)  Gene set enrichment analysis  Click here for additional data file
Genes (7): AGGF1 NFIL3 ODC1 PC SLC30A10 SNX9 TRIAP1

Column: crc-22-0397-s02.xlsx-Hypomethylated_DDCSvCS_IDHmut-Unnamed_59
Caption: with pathways in G2–M checkpoint, E2F and MYC targets, and inflammatory/cytokine responses (Fig. 7B; **Supplementary Table S1**)  Gene set enrichment analysis  Click here for additional data file
Genes (7): ODF2 P4HA1 PDGFA PFKP PRKCA RBM38 SERPINB6

Column: crc-22-0397-s02.xlsx-Hypomethylated_DDCSvCS_IDHmut-Unnamed_60
Caption: with pathways in G2–M checkpoint, E2F and MYC targets, and inflammatory/cytokine responses (Fig. 7B; **Supplementary Table S1**)  Gene set enrichment analysis  Click here for additional data file
Genes (7): CHMP1A FOXJ2 PAM PGAM1 PLAGL1 PRKCE TM7SF3

Column: crc-22-0397-s02.xlsx-Hypomethylated_DDCSvCS_IDHmut-Unnamed_61
Caption: with pathways in G2–M checkpoint, E2F and MYC targets, and inflammatory/cytokine responses (Fig. 7B; **Supplementary Table S1**)  Gene set enrichment analysis  Click here for additional data file
Genes (7): MAP2K3 MAP2K5 MAP3K20 PLAC8 PLEC PLOD1 SERPINB5

Column: crc-22-0397-s02.xlsx-Hypomethylated_DDCSvCS_IDHmut-Unnamed_62
Caption: with pathways in G2–M checkpoint, E2F and MYC targets, and inflammatory/cytokine responses (Fig. 7B; **Supplementary Table S1**)  Gene set enrichment analysis  Click here for additional data file
Genes (7): PFKFB3 PLK1 PLOD2 PMM1 PRNP PTEN TMEM9B

Column: crc-22-0397-s02.xlsx-Hypomethylated_DDCSvCS_IDHmut-Unnamed_63
Caption: with pathways in G2–M checkpoint, E2F and MYC targets, and inflammatory/cytokine responses (Fig. 7B; **Supplementary Table S1**)  Gene set enrichment analysis  Click here for additional data file
Genes (7): AGPAT4 CDC42SE2 DDIT4 PFKL PML PMM2 RGS4

Column: crc-22-0397-s02.xlsx-Hypomethylated_DDCSvCS_IDHmut-Unnamed_64
Caption: with pathways in G2–M checkpoint, E2F and MYC targets, and inflammatory/cytokine responses (Fig. 7B; **Supplementary Table S1**)  Gene set enrichment analysis  Click here for additional data file
Genes (7): BACH1 GPR87 PFKP POLE RETSAT RXRA TWSG1

Column: crc-22-0397-s02.xlsx-Hypomethylated_DDCSvCS_IDHmut-Unnamed_65
Caption: with pathways in G2–M checkpoint, E2F and MYC targets, and inflammatory/cytokine responses (Fig. 7B; **Supplementary Table S1**)  Gene set enrichment analysis  Click here for additional data file
Genes (7): ATXN1 DDIT4 FBXW7 KIF15 PHKG1 PHTF2 RAD23A

Column: crc-22-0397-s02.xlsx-Hypomethylated_DDCSvCS_IDHmut-Unnamed_66
Caption: with pathways in G2–M checkpoint, E2F and MYC targets, and inflammatory/cytokine responses (Fig. 7B; **Supplementary Table S1**)  Gene set enrichment analysis  Click here for additional data file
Genes (7): ERRFI1 KNL1 PIDD1 PPIA RAP1GAP SCN8A SNX14

Column: crc-22-0397-s02.xlsx-Hypomethylated_DDCSvCS_IDHmut-Unnamed_67
Caption: with pathways in G2–M checkpoint, E2F and MYC targets, and inflammatory/cytokine responses (Fig. 7B; **Supplementary Table S1**)  Gene set enrichment analysis  Click here for additional data file
Genes (7): ANKZF1 BARD1 DDIT4 PTGER2 RAB40C RHCE SDC2

Column: crc-22-0397-s02.xlsx-Hypomethylated_DDCSvCS_IDHmut-Unnamed_68
Caption: with pathways in G2–M checkpoint, E2F and MYC targets, and inflammatory/cytokine responses (Fig. 7B; **Supplementary Table S1**)  Gene set enrichment analysis  Click here for additional data file
Genes (7): BCL2 KLHL24 PPP2CB PTPN14 RAD21 SDCBP SLC7A1

Column: crc-22-0397-s02.xlsx-Hypomethylated_DDCSvCS_IDHmut-Unnamed_69
Caption: with pathways in G2–M checkpoint, E2F and MYC targets, and inflammatory/cytokine responses (Fig. 7B; **Supplementary Table S1**)  Gene set enrichment analysis  Click here for additional data file
Genes (7): BCL2L1 BMPR1A CHST12 PPP1R3C PTPRE RBL1 SEC14L1

Column: crc-22-0397-s02.xlsx-Hypomethylated_DDCSvCS_IDHmut-Unnamed_70
Caption: with pathways in G2–M checkpoint, E2F and MYC targets, and inflammatory/cytokine responses (Fig. 7B; **Supplementary Table S1**)  Gene set enrichment analysis  Click here for additional data file
Genes (6): ANKZF1 BLVRA CCND1 DEPDC1 RNH1 SNAI2

Column: crc-22-0397-s02.xlsx-Hypomethylated_DDCSvCS_IDHmut-Unnamed_71
Caption: with pathways in G2–M checkpoint, E2F and MYC targets, and inflammatory/cytokine responses (Fig. 7B; **Supplementary Table S1**)  Gene set enrichment analysis  Click here for additional data file
Genes (7): NAGK PYGL RAD9A RORA SLC2A1 SRI UPF1

Column: crc-22-0397-s02.xlsx-Hypomethylated_DDCSvCS_IDHmut-Unnamed_72
Caption: with pathways in G2–M checkpoint, E2F and MYC targets, and inflammatory/cytokine responses (Fig. 7B; **Supplementary Table S1**)  Gene set enrichment analysis  Click here for additional data file
Genes (7): BCL3 PRKCA RAD51C RARS1 SLC39A8 SLC6A9 TGFBR2

Column: crc-22-0397-s02.xlsx-Hypomethylated_DDCSvCS_IDHmut-Unnamed_73
Caption: with pathways in G2–M checkpoint, E2F and MYC targets, and inflammatory/cytokine responses (Fig. 7B; **Supplementary Table S1**)  Gene set enrichment analysis  Click here for additional data file
Genes (7): BIK BNIP3L CDCP1 KDM3A RALGDS SRSF2 TGFBR3

Column: crc-22-0397-s02.xlsx-Hypomethylated_DDCSvCS_IDHmut-Unnamed_74
Caption: with pathways in G2–M checkpoint, E2F and MYC targets, and inflammatory/cytokine responses (Fig. 7B; **Supplementary Table S1**)  Gene set enrichment analysis  Click here for additional data file
Genes (7): ACKR3 BMP2 BPGM RB1 SDC1 STIL TJP1

Column: crc-22-0397-s02.xlsx-Hypomethylated_DDCSvCS_IDHmut-Unnamed_75
Caption: with pathways in G2–M checkpoint, E2F and MYC targets, and inflammatory/cytokine responses (Fig. 7B; **Supplementary Table S1**)  Gene set enrichment analysis  Click here for additional data file
Genes (7): PYGM RPS12 SDC2 SLC1A5 SLC7A1 SPTB VAV2

Column: crc-22-0397-s02.xlsx-Hypomethylated_DDCSvCS_IDHmut-Unnamed_76
Caption: with pathways in G2–M checkpoint, E2F and MYC targets, and inflammatory/cytokine responses (Fig. 7B; **Supplementary Table S1**)  Gene set enrichment analysis  Click here for additional data file
Genes (7): BCL2 BMPR2 RXRA SDHC SLC12A2 TCEA1 VLDLR

Column: crc-22-0397-s02.xlsx-Hypomethylated_DDCSvCS_IDHmut-Unnamed_77
Caption: with pathways in G2–M checkpoint, E2F and MYC targets, and inflammatory/cytokine responses (Fig. 7B; **Supplementary Table S1**)  Gene set enrichment analysis  Click here for additional data file
Genes (7): CACNA1A RORA S100A10 SMARCC1 TFRC TIAM1 XYLT2

Column: crc-22-0397-s02.xlsx-Hypomethylated_DDCSvCS_IDHmut-Unnamed_78
Caption: with pathways in G2–M checkpoint, E2F and MYC targets, and inflammatory/cytokine responses (Fig. 7B; **Supplementary Table S1**)  Gene set enrichment analysis  Click here for additional data file
Genes (7): PRDM2 SDC1 SDC2 SNRPD1 SOD1 TNFRSF1B TNS1

Column: crc-22-0397-s02.xlsx-Hypomethylated_DDCSvCS_IDHmut-Unnamed_79
Caption: with pathways in G2–M checkpoint, E2F and MYC targets, and inflammatory/cytokine responses (Fig. 7B; **Supplementary Table S1**)  Gene set enrichment analysis  Click here for additional data file
Genes (7): ATRN C3 SIAH2 TALDO1 TFDP1 TRAF1 ZMAT3

Column: crc-22-0397-s02.xlsx-Hypomethylated_DDCSvCS_IDHmut-Unnamed_80
Caption: with pathways in G2–M checkpoint, E2F and MYC targets, and inflammatory/cytokine responses (Fig. 7B; **Supplementary Table S1**)  Gene set enrichment analysis  Click here for additional data file
Genes (7): CA1 EPS8L2 PIK3R3 SLC2A1 TGFA TGFB1 UCK2

Column: crc-22-0397-s02.xlsx-Hypomethylated_DDCSvCS_IDHmut-Unnamed_81
Caption: with pathways in G2–M checkpoint, E2F and MYC targets, and inflammatory/cytokine responses (Fig. 7B; **Supplementary Table S1**)  Gene set enrichment analysis  Click here for additional data file
Genes (7): BHLHE40 BMP2 BTG2 IL1R2 SLC6A6 TPBG UCK2

Column: crc-22-0397-s02.xlsx-Hypomethylated_DDCSvCS_IDHmut-Unnamed_82
Caption: with pathways in G2–M checkpoint, E2F and MYC targets, and inflammatory/cytokine responses (Fig. 7B; **Supplementary Table S1**)  Gene set enrichment analysis  Click here for additional data file
Genes (7): BNIP3L CAV1 DCAF10 NSD2 SLC3A2 TPI1 WLS

Column: crc-22-0397-s02.xlsx-Hypomethylated_DDCSvCS_IDHmut-Unnamed_83
Caption: with pathways in G2–M checkpoint, E2F and MYC targets, and inflammatory/cytokine responses (Fig. 7B; **Supplementary Table S1**)  Gene set enrichment analysis  Click here for additional data file
Genes (7): CAPN5 ITIH5 KDM7A RUNX1 ST14 TNFAIP3 WRN

Column: crc-22-0397-s02.xlsx-Hypomethylated_DDCSvCS_IDHmut-Unnamed_84
Caption: with pathways in G2–M checkpoint, E2F and MYC targets, and inflammatory/cytokine responses (Fig. 7B; **Supplementary Table S1**)  Gene set enrichment analysis  Click here for additional data file
Genes (7): CUL5 INPP4B ISCA1 SPRY4 TPBG VEGFA ZFP36L1

Column: crc-22-0397-s02.xlsx-Hypomethylated_DDCSvCS_IDHmut-Unnamed_85
Caption: with pathways in G2–M checkpoint, E2F and MYC targets, and inflammatory/cytokine responses (Fig. 7B; **Supplementary Table S1**)  Gene set enrichment analysis  Click here for additional data file
Genes (7): GMPS NCOA3 NRP1 SLC7A5 TAP1 TPI1 VLDLR

Column: crc-22-0397-s02.xlsx-Hypomethylated_DDCSvCS_IDHmut-Unnamed_86
Caption: with pathways in G2–M checkpoint, E2F and MYC targets, and inflammatory/cytokine responses (Fig. 7B; **Supplementary Table S1**)  Gene set enrichment analysis  Click here for additional data file
Genes (7): CAPN3 CXCR4 KAT2B SLC38A1 SYNJ2 TGFA VEGFA

Column: crc-22-0397-s02.xlsx-Hypomethylated_DDCSvCS_IDHmut-Unnamed_87
Caption: with pathways in G2–M checkpoint, E2F and MYC targets, and inflammatory/cytokine responses (Fig. 7B; **Supplementary Table S1**)  Gene set enrichment analysis  Click here for additional data file
Genes (7): CASP6 CCND3 CDC7 EOMES KALRN TGFB1 VLDLR

Column: crc-22-0397-s02.xlsx-Hypomethylated_DDCSvCS_IDHmut-Unnamed_88
Caption: with pathways in G2–M checkpoint, E2F and MYC targets, and inflammatory/cytokine responses (Fig. 7B; **Supplementary Table S1**)  Gene set enrichment analysis  Click here for additional data file
Genes (7): MTA1 PIGQ RAD54L SH3BGRL2 TCHH TPST1 XPNPEP1

Column: crc-22-0397-s02.xlsx-Hypomethylated_DDCSvCS_IDHmut-Unnamed_89
Caption: with pathways in G2–M checkpoint, E2F and MYC targets, and inflammatory/cytokine responses (Fig. 7B; **Supplementary Table S1**)  Gene set enrichment analysis  Click here for additional data file
Genes (7): CA12 CHST1 CUL4A MAGI2 MFHAS1 PDCD2L TNNI1

Column: crc-22-0397-s02.xlsx-Hypomethylated_DDCSvCS_IDHmut-Unnamed_90
Caption: with pathways in G2–M checkpoint, E2F and MYC targets, and inflammatory/cytokine responses (Fig. 7B; **Supplementary Table S1**)  Gene set enrichment analysis  Click here for additional data file
Genes (7): ABCG2 CUL3 CXCR4 GPR65 NR1D2 STC2 UPP1

Column: crc-22-0397-s02.xlsx-Hypomethylated_DDCSvCS_IDHmut-Unnamed_91
Caption: with pathways in G2–M checkpoint, E2F and MYC targets, and inflammatory/cytokine responses (Fig. 7B; **Supplementary Table S1**)  Gene set enrichment analysis  Click here for additional data file
Genes (6): BHLHE40 CASP6 CUL1 IRS2 MINPP1 ZBTB16

Column: crc-22-0397-s02.xlsx-Hypomethylated_DDCSvCS_IDHmut-Unnamed_92
Caption: with pathways in G2–M checkpoint, E2F and MYC targets, and inflammatory/cytokine responses (Fig. 7B; **Supplementary Table S1**)  Gene set enrichment analysis  Click here for additional data file
Genes (6): B4GALT4 BTG2 H2BC12 SOCS1 TMCC2 TPST2

Column: crc-22-0397-s02.xlsx-Hypomethylated_DDCSvCS_IDHmut-Unnamed_93
Caption: with pathways in G2–M checkpoint, E2F and MYC targets, and inflammatory/cytokine responses (Fig. 7B; **Supplementary Table S1**)  Gene set enrichment analysis  Click here for additional data file
Genes (5): CASP1 NDST2 SAP30 TNFSF10 USP15

Column: crc-22-0397-s02.xlsx-Hypomethylated_DDCSvCS_IDHmut-Unnamed_94
Caption: with pathways in G2–M checkpoint, E2F and MYC targets, and inflammatory/cytokine responses (Fig. 7B; **Supplementary Table S1**)  Gene set enrichment analysis  Click here for additional data file
Genes (5): BHLHE40 CCNA2 IER3 NRP1 PPM1D

Column: crc-22-0397-s02.xlsx-Hypomethylated_DDCSvCS_IDHmut-Unnamed_95
Caption: with pathways in G2–M checkpoint, E2F and MYC targets, and inflammatory/cytokine responses (Fig. 7B; **Supplementary Table S1**)  Gene set enrichment analysis  Click here for additional data file
Genes (5): CACNA1H CAV1 CCNF SOCS2 TP63

Column: crc-22-0397-s02.xlsx-Hypomethylated_DDCSvCS_IDHmut-Unnamed_96
Caption: with pathways in G2–M checkpoint, E2F and MYC targets, and inflammatory/cytokine responses (Fig. 7B; **Supplementary Table S1**)  Gene set enrichment analysis  Click here for additional data file
Genes (5): CCND2 NOL3 PRC1 SOCS1 STC2

Column: crc-22-0397-s02.xlsx-Hypomethylated_DDCSvCS_IDHmut-Unnamed_97
Caption: with pathways in G2–M checkpoint, E2F and MYC targets, and inflammatory/cytokine responses (Fig. 7B; **Supplementary Table S1**)  Gene set enrichment analysis  Click here for additional data file
Genes (5): ARTN BUB3 CCND3 IER3 IRS2

Column: crc-22-0397-s02.xlsx-Hypomethylated_DDCSvCS_IDHmut-Unnamed_98
Caption: with pathways in G2–M checkpoint, E2F and MYC targets, and inflammatory/cytokine responses (Fig. 7B; **Supplementary Table S1**)  Gene set enrichment analysis  Click here for additional data file
Genes (5): CCND2 COPB2 MAPKAPK2 NOLC1 SAP30

Column: crc-22-0397-s02.xlsx-Hypomethylated_DDCSvCS_IDHmut-Unnamed_99
Caption: with pathways in G2–M checkpoint, E2F and MYC targets, and inflammatory/cytokine responses (Fig. 7B; **Supplementary Table S1**)  Gene set enrichment analysis  Click here for additional data file
Genes (5): CCN5 CCND3 CD44 PTTG1 TNFRSF8

Column: crc-22-0397-s02.xlsx-Hypomethylated_DDCSvCS_IDHmut-Unnamed_100
Caption: with pathways in G2–M checkpoint, E2F and MYC targets, and inflammatory/cytokine responses (Fig. 7B; **Supplementary Table S1**)  Gene set enrichment analysis  Click here for additional data file
Genes (5): CD44 EI24 HS2ST1 IER3 RPS6KA5
